Paper: PMC7589112
Gene lists read by software from the paper's tables and supplementary files (Rummagene). Names were converted to human gene symbols, whatever the organism studied; row order is not kept.

Column: ijms-21-07710.nxml--Unnamed_0
Caption: reported to play an important role in TAM-dependent tumor progression and are summarized in **Table 1**  Cytokines, chemokines, enzymes and signaling molecules up-regulated by MYC in tumor-associated macrophages (TAMs) and their role in cancer aggressiveness and progressionMMP-9VEGFTGF- βALOX15HIF-1αCCL9IL-23CTCSSTAT6CD209MRC1PPARγSCARB1
Genes (7): CD209, SCARB1, ALOX15, VEGFA, MRC1, MMP9, STAT6
